Source: Rummagene, which extracts columns of genes from supplementary tables. Genes are given as human symbols even where the study used another organism, and not in the table's order.

Genes (17): MAP2K6 RABL3 EPB41L1 RSPH10B VSIG8 MFN2 UPK3B FAM110B KLK9 TBC1D2 ZHX2 MNS1 OTUD7A PHYHD1 ZNF704 PRR14L LAMC1
Column: mmc2.docx-0-Gene_name

Genes (12): CCL5 PLA2G7 PML ADORA2A DERL3 TOR1B SMAD7 MAP4K4 PPP1R15A MAPKAPK3 CXCL2 GCLC
Column: mmc2.docx-1-Gene_ID

Genes (74): DAPP1 PRAG1 SERPINB1 LHFPL2 CCL22 LARP1 FURIN SLC6A9 IL2RA APLP2 VAMP8 CCL5 SATB1 ERH RIN2 CSRNP1 CTSH HRH2 PLPP5 NDUFS4 CD4 NEK6 RABEP1 MTPN SYK ECM1 STAT5A SLC4A7 CYB561A3 TNFAIP3 TEX264 VLDLR STX3 FTH1 DHCR7 MAPKAPK3 PDXK ZHX1 PGD TNFRSF1B SEMA4D FAM111B CAMK2D MCEMP1 VDR IFITM3 B3GNT5 FKBP1A IL1RN STAT5B PTP4A2 CTSD FGD2 HCK MGRN1 IL1RAP RELA IL27 ASRGL1 MEF2C PLAU CYBB FST HPCAL1 FAM8A1 ZFP36 IRF4 FOXJ2 PPP1R16B STAT3 CD72 RBM7 CALM2 LGALS9
Column: mmc2.docx-2-Table_S3_Hypomethylated_microRNA_and_their_respective_target_genes_and_their_expression_levels_1

Paper: PMC11264184
